Source: Rummagene, which extracts columns of genes from supplementary tables. Genes are given as human symbols even where the study used another organism, and not in the table's order.

Genes (8): EZH2 SETDB1 CARM1 KDM1A SUV39H1 KDM6B EED SUZ12
Column: v1.xml-Table_2-Enzyme

Paper: PMC4231008
